Paper: PMC11323592 (part 1 of 4)
Gene lists read by software from the paper's tables and supplementary files (Rummagene). Names were converted to human gene symbols, whatever the organism studied; row order is not kept.

Column: 13041_2024_1128_MOESM3_ESM.xlsx-known_cluster_markers-Martkers_used
Genes (7): PDGFRA, FLT1, AQP4, CD74, NRGN, OLIG1, CSF1R

Column: 13041_2024_1128_MOESM5_ESM.xlsx-ODC_GBA_HC-gene
Genes (920): RPS6KA5, UBE4B, ATP1B1, LDB3, PPM1B, TMEM98, RABGEF1, SLC39A11, ZMAT1, GLUL, TMEM117, INVS, PPP2R2B, P4HA1, HHIP, IQCK, FBXO32, ABCA8, NFAT5, NRG3, RPL10, LTN1, FGF1, NT5DC1, DNAJB1, ADAMTS18, PTPRE, NDE1, NALF1, DYNC1I1, PLCG2, MT-ND3, NPAS3, LDLR, SIK3, CYP51A1, PIEZO2, ATP11A, UACA, ARRB1, NCKAP5, CNTNAP2, RNASE1, KLHL28, TOP1, SUGT1, KDM4C, MBNL1, FGFR2, CADM2, L3MBTL4, SARAF, NFE2L2, SACS, PADI2, PRKCE, ITFG1, PBX1, CNP, U2SURP, IGF1R, ZNF365, DENND6A, KANSL1L, TMEM63A, KATNAL1, INPP5A, FAM228B, KATNIP, C12orf76, SLC4A5, FAM133B, DENND2A, FNIP1, DDX3Y, SEMA5A, ZCCHC2, AGAP3, DISC1, STIP1, KLHL4, VAPA, SPOCK1, MTURN, FERMT2, WASHC3, MFN1, MAPK8, NRXN3, FNBP1, CNDP1, ZMYM4, LRRC63, PRH1, NRBP2, ZNF680, KIF6, ATXN1, TRIM59, CNTN2, SLC31A2, ASAP2, SESTD1, IMMP1L, CLDN11, CLMN, QTMAN, FKBP5, PRKX, TANGO2, MOB3B, EPB41L1, GALNT13, FAIM2, ASAP1, NOL4L, SPATA13, UNC79, SENP7, ZNF280D, CCDC88A, ODF2L, ERMN, RASA1, CCP110, GRID2, GALNT7, ENO4, MYO6, SERINC5, SF1, GNAO1, TXNIP, SMARCA5, ZDHHC21, KNOP1, SYNDIG1, AOPEP, ABCD3, PDS5B, EPS15, RAD21, PTN, NDRG1, COMMD10, CAMK2N1, PRR5L, MON2, SCD, FANCC, CREBBP, SCD5, PWWP2A, PTPDC1, PXK, RRBP1, TYW1, APOLD1, SERPINI1, MIB1, CLCN4, SFSWAP, ELOVL5, YARS1, ENPP2, RELN, PALM2AKAP2, MAL, PTPRD, SNX9, HSPA1B, GRIA4, IQCJ-SCHIP1, IRS2, CSNK1A1, LAMP2, MGAT5, ATP10B, AKAP7, TTL, KAZN, CDH11, TRIM2, RAB11FIP4, CAB39L, DMD, BCL2, UTP23, TATDN1, PPM1H, CYB5R4, PIR, TTC28, NUFIP2, PRUNE2, TRIM13, COL9A2, MKRN3, PCGF5, HSP90AB1, SOS1, LAMA2, KDM6A, BTD, SPP1, DAAM2, TSC22D2, CENPP, PRTFDC1, PTGES3, SNCA, PTS, PDE4DIP, BCKDHB, FOXP1, FAM171A1, INTS6, SFPQ, ZNF248, DPF3, CIRBP, RORA, RASSF2, SYNJ2, SREK1, IMMP2L, STMN4, SNRNP70, TIAM2, LGR5, PSD3, PPFIA2, MAPKBP1, CD9, EIF5, NUAK1, ANKRD10, SGMS1, MT-CO2, CPEB3, PRKCZ, STOX2, OPALIN, TCP11L2, DLC1, ULK2, ANK2, PKNOX1, CYP2J2, COX19, FTCDNL1, NECAB1, ZBTB16, KCNH1, FAM227B, PRIMA1, PIP5K1A, TRMT11, NAA16, DLGAP1, ADAMTSL3, SRSF11, RSBN1L, GALNT10, PLXDC2, CORO2B, ZSWIM6, TEAD1, CNNM2, MORF4L2, KLHDC1, ANKRD13A, PIGL, ANKUB1, LGR4, XPO1, PACS2, ANKH, IWS1, UNC5C, ZNF652, SGIP1, NVL, TMCC2, CPLANE1, TTLL7, GRB10, JMJD1C, SPSB1, ZEB2, CCNL1, TMTC4, LRP2, FOXK1, ST3GAL5, JAKMIP3, PPM1K, HP1BP3, DPH6, TIA1, ATRNL1, IRAK2, SF3B2, XPO6, TECR, RBM48, MSH3, FAF1, SH3PXD2A, MAPK10, ITGB8, TMEM14B, ANK3, UBQLN1, MYO15B, CMIP, TBC1D5, PIGU, EFHD1, DIPK2A, ASTN2, ZFAND3, SH3KBP1, EFR3B, HSPA9, CRYBG3, SPECC1L, CD47, SLC4A8, HS3ST5, ANO4, KIF5C, ZNF609, KCNH8, SLC22A15, DYNC2H1, CHST3, BCAS1, TFEB, PPP2R2C, PGAP1, RNF144A, KIZ, NFKBIZ, PALS1, ALMS1, RHOBTB3, RAP1GDS1, HERC3, KLHL32, TBC1D32, MNAT1, LSS, MID1IP1, MET, RUFY3, NCOA7, UBE2E3, PSAP, CREBRF, ZDHHC9, ITPR2, RAD51B, MAST4, FXR1, NCAM1, PRNP, MAG, MTMR7, BOK, ACSL1, SIRT2, NDUFAF6, CDH8, H2AC6, ZFYVE16, CMSS1, GANC, AASS, TRA2B, RBPJ, CCDC7, LRRC8B, PHACTR1, CHD6, GPI, KHDRBS3, SNAP23, S100B, JAK1, PTP4A2, IL1RAPL1, SCMH1, NFIA, NCOR2, EML2, PFKFB3, ATP1B3, SQLE, PLEKHH1, ANKS1B, CCDC82, MED14, SNX19, RALGAPA2, NXPE3, SLC25A48, BCL2L1, ATG14, ELAVL3, SLC5A3, JADE2, NENF, FBXO11, ARAP2, SLC35F3, MT-ATP6, DYRK1A, SLIT2, FOLH1, TAOK3, CORO1C, LSAMP, ATG10, TACC1, FLCN, ATOSA, LIMCH1, TTC7B, TSPAN5, SMYD3, ZHX2, RALY, POLR2F, TMEM123, CDK6, SUN2, ERC1, CTIF, TNKS, BANP, CTBP2, RAB3IP, STRN, S100PBP, TMEM235, CNTNAP4, HMGB1, ADARB2, GRAMD2B, SHROOM4, NPHP3, HTRA1, WWP1, MSI2, ESYT2, ARHGAP5, JUND, BNIP3L, OCIAD1, GAREM1, LRRC4C, BBS9, ZNF292, TMEM181, MT-ND4, TMEFF1, THRA, DGKI, ATP1A1, SGK3, ZFAND5, NRXN1, SRSF5, CEP170, GCNT1, AUTS2, RAB28, GAB1, NAP1L4, SLC27A1, HSPA4, RAB11A, CRLF3, SMARCA2, MSRA, ATG4B, MT3, NEK3, ADCY5, CPNE2, TTLL11, GTF2IRD1, ALDH3A2, TCF25, CENATAC, ANKRD18A, HERC4, PHF21A, CXXC5, TCF12, CPEB4, ZNF462, SREBF2, RIC1, DNM2, PICALM, BORCS5, UVRAG, AEBP2, METTL15, MAP1B, COL4A5, GPRC5B, SSH2, NUP54, LPGAT1, SEM1, RHBDL2, OSBPL1A, CLASP2, ARHGEF10, DPP6, TVP23C, WAC, EMC10, PIP4K2A, PNISR, MAGI1, TOM1L2, LMBRD1, ZNF706, KLHL5, SYNE1, EVI5, PEX5L, STX7, DNAJA1, MEF2A, SELENOW, EEPD1, MIPEP, RCOR3, DIP2B, MOBP, LUC7L2, SCARB1, PHLDB1, KCNMB4, ZKSCAN1, COMMD1, CLDND1, MAML2, USP40, NFIX, GPHN, LTBP1, EPN2, PLCL1, SLCO1A2, KIF1A, APOD, XYLT1, ADIPOR2, CLIP2, PCDH17, SPATS2L, MKLN1, PLOD3, ENSA, DENND5A, PTPRJ, SORCS2, HIVEP3, FDFT1, BBS2, SLC1A3, SAMD12, CDK18, ARHGAP35, TAFA5, PDE4B, SUCLG2, QDPR, ZC3H6, FCHO1, PPP2R3C, MRPS5, ELF1, CDKN1C, ZSCAN30, PLPP3, ARHGAP17, EXOC6B, CHORDC1, SH3GLB2, NCBP3, N4BP2L2, KANK1, CLU, TOB2, HSPA1A, PLCXD1, SQSTM1, USP31, PKP4, PLLP, CDH20, SCGB2B2, WSB1, COL16A1, XRRA1, ARHGEF2, PARD3B, ABCC5, OLIG1, MOG, SORL1, PAPOLA, RPTOR, HHATL, KLHL24, PSEN1, APLP1, SOX10, ABCA6, IKZF2, MYO5A, GAB2, SCLT1, SVIP, PPFIBP2, DDX5, MFSD6, SOBP, HDAC4, ANP32A, SEC14L5, MITF, NKAIN2, MEIS2, CREBZF, RPS27, SCFD2, BLTP1, PHACTR4, GREM1, TJP1, IGSF8, ZBTB7A, TBCD, CLIP4, PPP1R14A, LRRC1, ZIC1, GRM3, CARNS1, ADAM19, USP32, PNN, PRRG1, LANCL2, LIPA, DDHD1, CTNNA1, POC1B, SLC6A1, GRIN2A, CYP7B1, CRYL1, PRMT3, YPEL2, LANCL1, ENOSF1, CAMKMT, COPA, GNG7, MT-CO3, C10orf90, ZNF189, MTSS1, SPIDR, TCF20, TMBIM4, MBP, NOS1AP, USO1, CEP164, MFAP3L, CD55, RHOBTB1, PREX1, PHLPP1, BABAM2, MAN2A2, APIP, ARL15, ADSS2, SLC5A11, ROR1, PTGDS, SEMA3B, ZNF721, NAIP, SLC22A23, TFDP2, MTCL2, LENG8, TARBP1, CADM1, WDFY3, ITPK1, MBOAT2, CERCAM, TSEN15, ATL1, PDE1A, KCNJ2, DIS3L2, LIFR, RALGDS, USP16, SREBF1, STK3, SECISBP2, ELF2, GNAS, INSR, LARP1, TECPR2, CLEC16A, SORBS1, PCSK6, ZDHHC20, PEAK1, TRPC1, PIGN, CTNNA3, TMEFF2, DENND5B, SGK1, DIP2C, PDE8A, FNBP4, AGAP1, SHTN1, LDLRAD4, YWHAQ, WWOX, MAP2K4, KAT6B, SEMA3C, RBM4, TSGA10, HBS1L, PURA, RALYL, ZMYND8, ARMCX4, AUH, KLHL3, ANKRD17, CD46, GKAP1, NINJ2, WDSUB1, LRRTM3, DEPTOR, FBXO7, NFKB1, WWC2, SIPA1L3, BAHCC1, TTYH2, TTLL5, DCUN1D1, CDKL1, HGSNAT, FKTN, PAK2, HSPH1, TP53TG5, USP22, TSC22D3, ZRANB3, ASPA, FRS2, MPDZ, SLC38A2, AFDN, RAPGEF6, DMXL1, CCM2, VRK2, ANAPC16, PDE5A, CALM1, HIVEP2, LMTK1, DNAJB6, AK5, SESN1, PDZD2, CEP44, DOCK1, SYT1, TNNI3K, LUC7L3, YWHAG, DHCR24, GSN, MORF4L1, PTK2, DNM1L, ERBIN, RAB30, RANGAP1, MCF2L2, SMOC1, P2RX7, HEPN1, HSP90AA1, SEPTIN4, CSMD1, KIAA0930, RHOQ, GLDN, MRPS28, SFMBT2, ARHGEF3, ZBTB1, BTBD9, MAPT, FANCL, PTBP2, TLE4, UBE2B, PHACTR3, ARID5B, LPAR1, HLCS, ENOX2, MDN1, FAR1, FUT8, CA2, CRYAB, SASH1, FAM53B, TMEM64, PAN3, UBE2D3, DPP10, UBE3A, PTPN11, NHLRC3, SORT1, MSMO1, ABCA2, SEPTIN7, DUSP16, RILPL1, OTUD7A, TUBA1A, PLD5, PLEKHG3, DTD1, MYRF, CYREN, TANC1, ERMP1, LRP4, SRRM1, PDCD6IP, PPWD1, SLC7A14, RPL37A, PNPLA7, PRKACB, SUMF1, AK3, SSBP3, TANC2, HIP1, ADAM12, SH3RF1, RNF157, FAM13C, NAALADL2, ARMH4, DTNA, SEMA4B, CARS1, RAPGEF5, PLP1, SPIRE1, CCDC14, PDK4, NAV3, ZNF577, PCM1, SECISBP2L, DPYSL5, ROBO2, ST13, RBM25, HSPA12A, HNRNPDL, SLC24A2, PDS5A, SPATA22, ZER1, PIGC, ECE1, EXT1, SELENOP, VAMP2, AMER2, BMERB1, MTR

Column: 13041_2024_1128_MOESM5_ESM.xlsx-ODC_LRRK2_HC-gene
Genes (225): RASA1, SLC4A8, MAT2A, GSN, RNF220, RILPL1, GCNT1, VPS13C, RIN2, NFIX, POLR2F, OSBPL1A, TFEB, RNF130, DNMT3A, UBB, CADM2, SPATA22, SLC7A14, PPFIA2, TECR, LRP1B, ARHGEF10, TMEM63A, ABCA6, RBFOX1, YPEL2, ITGA2, ENO4, MAG, GAPDH, PTPRE, TMEM235, DMTF1, FUT9, CCNL1, SMOC1, CDH1, SNX29, STMN4, OSBP2, ZNF91, GNG7, PTGDS, SRSF5, PHF3, CUEDC1, MAN2A1, DLC1, ASB3, HNRNPA3, XRRA1, INSIG1, TAFA5, RAB11A, KNOP1, KANSL1, ARGLU1, TMEM132C, PDE10A, ANKUB1, RNF144A, NKX6-2, HNRNPH1, EEIG1, SLC27A1, COL18A1, ADGRB3, PTPRF, TRIM13, CNKSR3, ZDHHC20, NECTIN3, KIF6, ABCA8, PTMA, ERBB4, CLIP2, DSCAML1, DAPK2, PPP1R14A, FTH1, HEPN1, HNRNPU, APOD, GRID2, SNX19, MICAL3, APLP1, FADS1, GALNT6, DDX5, SYNJ2, SPATA13, MAL, DPP6, TSC2, SLIT2, RNH1, NICOL1, LDB3, FIGN, LRRTM3, ADARB2, CNTNAP4, FAXDC2, ELAVL3, FAM221A, RAPGEF5, EPHB2, DNM2, NDUFA13, CCDC122, SEMA3B, CBR1, DPP10, FA2H, MVB12B, GPR137C, FAM53B, MAML2, SRCIN1, GPI, CPM, CD22, HIP1, RPS15, CIRBP, DBNDD2, LRPPRC, PRKCE, TIAL1, SUMF1, RPS28, PCM1, PACS2, CNDP1, HSPA1B, SELENOW, TESK2, SEC62, ASTN2, NAV2, GRIA2, ARHGEF3, RPL28, COL16A1, TUBB4A, NDUFS7, NAV3, AFMID, EMC10, HSP90AB1, SOBP, TMEM151A, CLMN, HNRNPA2B1, ADGRL3, HSPA1A, PLEKHB1, NRXN3, SLCO3A1, CNTNAP2, KATNIP, CLK1, CDK18, SLC13A3, AGAP1, CD81, MAPT, PIK3C2B, PLCG2, PDE5A, JAK1, ANLN, SLC5A11, NDUFV1, NIPAL3, SVEP1, EPN2, CD55, AGPAT4, KLHL28, PIGC, TSPAN5, OXR1, ZNF365, STX6, ATOSA, VAMP2, RNASE1, PI16, MAP4K4, ZDHHC21, ADAMTS18, HSP90AA1, TTYH2, SORCS2, MYO9B, CAMK2N1, SEC14L5, OGT, UVRAG, ERBB3, MARCKSL1, RPS6KA5, MET, SH3GL3, PMP22, IMMP2L, LAMA2, KCNIP4, PLP1, ZNF708, EML2, PARD3B, CRYAB, EVI5L, ATP5ME, SREBF2, GTF2H2, CSMD3, ANKRD10, RORA, ZDHHC14

Column: 13041_2024_1128_MOESM5_ESM.xlsx-OPC_GBA_HC-gene
Genes (442): RTN1, ATG10, GPC5, LMTK1, FAM184B, AHI1, KIZ, RIC3, LRRC7, SEL1L3, OXR1, RAB31, SYN3, MACROD2, CLVS1, MT-ND3, CLU, CORO7, PCMTD2, CDKL1, PALLD, BCAN, SUCLG2, SLC13A3, MPDZ, ST3GAL5, GPR155, SLC5A3, HNRNPDL, MKLN1, GRAMD2B, CHST9, EVI5, MOG, BAALC, CNTNAP4, MT-CYB, ZFPM2, PNN, TAFA1, ZMYND8, DNM1L, DSCAML1, MT-CO1, HSP90AA1, MEIKIN, NMD3, ITGA8, IL1RAP, KLHL1, WSCD1, LRRN1, DGKG, ARID5B, TCF4, ANKUB1, PDE5A, GPM6B, PHACTR3, KCNH8, EDIL3, BTBD9, ABL2, AMZ1, CENATAC, CACNG5, PRRX1, ZNF365, MBNL1, KCND2, HDAC4, RXRA, LRP4, STK39, DTD1, RIN2, SLC35D4, ADK, TBC1D22A, SAMHD1, KCNMB2, AGAP1, PTPRJ, ACYP2, TMEM178B, GIPC1, SLC60A2, TRAPPC9, GMDS, MT-ATP6, LHFPL3, NELL1, STMN4, ARHGEF10, FXR1, KHDRBS3, TRPM3, UNC79, PLD5, NLGN3, ANKRD11, SEM1, RPL37A, ZBTB16, PDE8B, LUC7L3, FAM107B, PTPRE, CD46, PARD3, AKAP7, DDX5, SLITRK5, CIRBP, MAP2, VAMP2, ZMAT3, GALNT10, SFPQ, COPG2, APIP, ZHX2, IQCJ-SCHIP1, GKAP1, SCD, LHFPL6, CSPG5, PRDM5, PHF21A, MT3, XKR4, SEMA6D, MT-CO3, MT-CO2, LIMA1, ANKS1A, TARBP1, WDPCP, ACAP3, SGMS1, NSUN2, CACNA1D, FHOD3, TTC28, ENOSF1, RBM25, KCND3, CMSS1, POLR2J3, CRISPLD2, OPHN1, SUN1, MXI1, CRADD, PLLP, ATP2B1, XYLT1, SHISA6, SECISBP2, PLEKHH1, SNX22, CNIH3, S100B, DNAJC10, KIAA1549L, AASS, SHROOM4, PDZD2, BACH1, TFDP2, ADHFE1, BBS9, CPQ, PDZRN4, TMEM108, P4HA1, FNIP2, UBR5, PLPPR1, ERBB4, HERC1, CCDC88A, USP6NL, NKAIN3, SPARCL1, HP1BP3, SRP54, CXXC4, MALRD1, SNAP23, SORBS1, BRINP1, ANKFN1, P2RX7, GPR158, HSPH1, SYT14, N4BP2L2, DDHD1, PNISR, ULK4, ARMCX4, KCNT2, LAMA4, RNF144A, LRRC28, TOX, SHTN1, ENPP2, PDE8A, FIGN, HSPA4L, GPCPD1, PPM1B, IGSF21, SESN1, BCL6, EPM2A, LEPR, CTNNA3, AGBL4, PAPOLA, VCAN, ATP2B4, HS3ST1, SPG7, RFTN2, NAV2, NCAM2, MTHFD1L, ATP9B, GRIK4, MED27, ARL17B, CPNE5, KIFC3, HSP90AB1, HIBCH, PPP2R2B, CCND2, RUFY3, PLP1, CRIPT, CNTN3, GOLGA8B, RAMP1, LIFR, TLE1, ATP8A2, ZBTB20, FOXP1, PARP14, SAT1, HMGCS1, ADD3, CNTN5, GDAP1, RAB10, GRM7, TBL1XR1, CHPT1, PTPRD, RAPGEF5, SLAIN1, MRTFA, HMGN1, CACNG4, LUC7L2, RHOBTB3, SLC38A2, GLCCI1, ADGRB3, ALMS1, EGFR, KIAA0319L, MEGF11, PBX1, RETREG1, FAM228B, MAPT, SLC4A8, CREB5, VRK2, SLC8A3, HLCS, SEMA3E, KLHL24, NOS1, STK33, UNC13B, RPL13, COL9A2, PLAT, ZFYVE16, LRRC8B, COL20A1, PLCG2, SPAG9, LRRTM4, FLRT2, CCDC50, ZNF608, ZSWIM6, CD81, PIGU, KIRREL3, PTGES3, NCOA1, NDUFAF6, LIMD1, MTCL2, MPHOSPH8, PIGL, MTR, ARHGAP42, KAZN, HECTD1, SUMF1, CEP83, PCBP4, PIP5K1A, KANSL1, TNIK, MAF, HIF3A, FADS2, EEF2K, SLC35F5, CSGALNACT1, IKZF2, DNAJB6, PDE10A, GPC6, MRPS6, ANAPC16, RIMS1, AKT3, CDH18, TPM1, ABHD2, THRB, RABGEF1, MOB3B, FKTN, CDH20, MTAP, SREBF2, SRSF5, BMERB1, LRP2BP, CDH4, EPB41L2, FRMD4B, RIT2, FGFR1, PLPP4, KIAA1328, SASH1, PCDH7, HMGB1, FER, AMER2, PPP2R3A, MGLL, KANSL1L, NEDD4, CHKA, MTMR1, PALM2AKAP2, PCDH9, BDH1, SLF2, CHST3, PRKX, LRRC4C, ZCCHC2, KAT2B, FAM13A, FMNL3, CRYL1, LUC7L, PCNX2, UTP23, ST6GAL2, RALGPS2, APP, FBXO31, CERCAM, CASK, MSRA, SGK1, GNAS, TRA2A, KIF19, PGCKA1, ANKFY1, FKBP5, DPF3, DPH6, ETV1, CPEB4, DSCAM, PTCH1, TASP1, ZNF385D, RFX3, LPGAT1, GRIK1, B2M, FHIT, MYT1L, MAMLD1, PIK3CA, PRTFDC1, GRAMD1C, GPATCH2, SLC6A1, BEST3, CADM2, MAP3K1, DOCK9, NKAIN4, RAD18, CDH19, PHYHIPL, MT-ND4, SPRY4, H2AC6, SGCD, RPS6KA2, LRMDA, ZNF407, ROBO2, NAIP, ZNF721, TTC7B, WSB1, PREX2, BNIP3L, XRRA1, MEIS2, SCFD2

Column: 13041_2024_1128_MOESM5_ESM.xlsx-OPC_LRRK2_HC-gene
Genes (73): MARCKS, KAZN, ADGRG1, SLC60A2, EPHA5, HNRNPK, ITGA8, CPNE5, ALDOC, PHLDA1, ZNF385D, RAB11A, BCKDHB, DPYD, ADAMTS9, MICAL3, MYO9B, ZFPM2, SPRY4, HMGCS1, TMCC3, CCDC144A, HMGCR, ITGB3BP, PCMTD2, ZDHHC21, PTPRE, ANKRD10, FRMD4A, SLC1A2, ZHX2, CALN1, MYT1, USP24, NAV2, CPQ, HNRNPU, CACNG5, ANKUB1, UPF3A, VCAN, PITPNC1, HIP1R, SEMA6D, HSP90AA1, ZNF407, TRPM3, BEST3, NKAIN2, RIT2, KLHL1, SLAIN1, DDX5, NRXN3, RGN, SMOC1, RALYL, PTGDS, SLC35F5, MAP2, MAPT, CLVS1, ERBB3, DGKB, MAP3K1, DOCK5, RNF144A, CACNA1A, ATOSA, TNRC6A, RNF111, MSMO1, SUMF1
